Source: Rummagene, which extracts columns of genes from supplementary tables. Genes are given as human symbols even where the study used another organism, and not in the table's order.

Genes (306): A2M, ABL1, ADCY5, AGPAT2, AGTR1, AIFM1, AKT1, APEX1, APOC3, APOE, APP, APTX, AR, ARHGAP1, ATF2, ATM, ATP5PO, ATR, BAK1, BAX, BCL2, BDNF, BLM, BMAL1, BMI1, BRCA1, BRCA2, BSCL2, BUB1B, BUB3, C1QA, CACNA1A, CAT, CCN2, CCNA2, CDC42, CDK1, CDK7, CDKN1A, CDKN2A, CDKN2B, CEBPA, CEBPB, CETP, CHEK2, CISD2, CLOCK, CLU, CNR1, COQ7, CREB1, CREBBP, CSNK1E, CTF1, CTNNB1, DBN1, DDIT3, DGAT1, DLL3, E2F1, EEF1A1, EEF1E1, EEF2, EFEMP1, EGF, EGFR, EGR1, EIF5A2, ELN, EMD, EP300, EPOR, EPS8, ERBB2, ERCC1, ERCC2, ERCC3, ERCC4, ERCC5, ERCC6, ERCC8, ESR1, FAS, FEN1, FGF21, FGF23, FGFR1, FLT1, FOS, FOXM1, FOXO1, FOXO3, FOXO4, GCLC, GCLM, GDF11, GH1, GHR, GHRH, GHRHR, GPX1, GPX4, GRB2, GRN, GSK3A, GSK3B, GSR, GSS, GSTA4, GSTP1, GTF2H2, H2AX, HBP1, HDAC1, HDAC2, HDAC3, HELLS, HESX1, HIC1, HIF1A, HMGB1, HMGB2, HOXB7, HOXC4, HRAS, HSF1, HSP90AA1, HSPA1A, HSPA1B, HSPA8, HSPA9, HSPD1, HTRA2, HTT, IFNB1, IGF1, IGF1R, IGF2, IGFBP2, IGFBP3, IKBKB, IL2, IL2RG, IL6, IL7, IL7R, INS, INSR, IRS1, IRS2, JAK2, JUN, JUND, KCNA3, KL, LEP, LEPR, LMNA, LMNB1, LRP2, MAP3K5, MAPK14, MAPK3, MAPK8, MAPK9, MAPT, MAX, MDM2, MED1, MIF, MLH1, MSRA, MT-CO1, MT1E, MTOR, MXD1, MXI1, MYC, NBN, NCOR1, NCOR2, NFE2L1, NFE2L2, NFKB1, NFKB2, NFKBIA, NGF, NGFR, NOG, NR3C1, NRG1, NUDT1, PAPPA, PARP1, PCK1, PCMT1, PCNA, PDGFB, PDGFRA, PDGFRB, PDPK1, PEX5, PIK3CA, PIK3CB, PIK3R1, PIN1, PLAU, PLCG2, PMCH, PML, POLA1, POLB, POLD1, POLG, PON1, POU1F1, PPARA, PPARG, PPARGC1A, PPM1D, PPP1CA, PRDX1, PRKCA, PRKCD, PRKDC, PROP1, PSEN1, PTEN, PTGS2, PTK2, PTK2B, PTPN1, PTPN11, PYCR1, RAD51, RAD52, RAE1, RB1, RECQL4, RELA, RET, RGN, RICTOR, RPA1, S100B, SDHC, SERPINE1, SHC1, SIN3A, SIRT1, SIRT3, SIRT6, SIRT7, SLC13A1, SNCG, SOCS2, SOD1, SOD2, SP1, SPRTN, SQSTM1, SST, SSTR3, STAT3, STAT5A, STAT5B, STK11, STUB1, SUMO1, SUN1, TAF1, TBP, TCF3, TERF1, TERF2, TERT, TFAP2A, TFDP1, TGFB1, TNF, TOP1, TOP2A, TOP2B, TOP3B, TP53, TP53BP1, TP63, TP73, TPP2, TRAP1, TRPV1, TXN, UBB, UBE2I, UCHL1, UCP1, UCP2, UCP3, VCP, VEGFA, WRN, XPA, XRCC5, XRCC6, YWHAZ, ZMPSTE24
Column: Table1.XLS-Supplementary_Table_1-symbol
Caption: Click here for additional data file

Genes (5): A2M, CHEK2, ELN, FOS, PLAU
Column: Table2.DOCX-0-Factors
Caption: Click here for additional data file

Paper: PMC8921527
